Gene lists read by software from the paper's tables and supplementary files (Rummagene). Names were converted to human gene symbols, whatever the organism studied; row order is not kept.

Genes (7): FBXO11 PPP1R10 TOX3 TPR TTF2 WDR82 WRNIP1
Column: 1742-4690-9-90.pdf-1-Protein

Genes (7): CUL1 FBXO11 PPP1R10 SKP1 TPR TTF2 WRNIP1
Column: 1742-4690-9-90.pdf-1-CCAP

Genes (9): CUL1 FBXO11 PPP1R10 SKP1 TOX3 TPR TTF2 WDR82 WRNIP1
Column: 1742-4690-9-90.nxml--Protein_depleted
Caption: To begin to investigate if CCAPs are involved in HIV-**1**  Protein subunits of CCAPs depleted in this studyFBXO11Cullin 1S-phase kinase-associated protein 1PNUTSTOX high mobility group box family member 3TPRTTF2WRNIP1

Genes (5): FBXO11 PPP1R10 TPR TTF2 WRNIP1
Column: 1742-4690-9-90.nxml--CCAP

Paper: PMC3494656
